Paper: PMC7437014
Gene lists read by software from the paper's tables and supplementary files (Rummagene). Names were converted to human gene symbols, whatever the organism studied; row order is not kept.

Column: v1.xml-Table_2-Gene_Name
Genes (9): FBN2, NOTCH2, FBLN1, LTBP1, CELSR1, LRP1, NOTCH3, FBLN2, LTBP3
